Source: Rummagene, which extracts columns of genes from supplementary tables. Genes are given as human symbols even where the study used another organism, and not in the table's order.

Genes (1680): TEX51, CPN1, GRIA1, DMRT3, WDR83OS, EMC1, DENND1C, GET4, FHAD1, NAGK, HERC3, AFF1, ORM1, PHACTR1, HS2ST1, TMEM117, SEC14L1, TXNRD2, SLBP, GNA12, FABP1, SNRPA1, ESRP2, EML6, SHANK1, MRPS6, PSD3, TFEB, DIPK1B, ZBTB35, IQSEC1, CINP, LRP1, BTBD17, ZFHX3, FFAR4, SRCIN1, IMP4, DNAJA3, RINL, HK2, NR1H4, JAK1, TEAD1, ZBTB49, SEPTIN11, GALNT9, CTBP1, ITPA, ERLIN2, BNIP3, SDK1, ZNF331, FASN, CBY2, CLN3, PCDH8, EXOSC10, USHBP1, NFIA, DNAH8, CRACDL, SULT1C2, LRP5, LARGE2, SIX3, ARL5A, HIF1AN, SEC14L2, DAAM2, RGMA, RASA3, BICDL2, CLDN10, GRM1, PHPT1, MTMR11, GGN, MRPS23, BCL7B, GPR26, STC2, ZPR1, RERE, MGRN1, PNPLA6, ARFGAP1, MYNN, ARHGAP10, SCFD2, ALDOC, IMPG1, VCAN, CHRNA2, ZFPM1, GBF1, ADGRV1, DNAJC17, SLC6A18, ADGRD1, PLA2G4E, GAS2L1, TRIM71, ZFYVE21, CPSF3, VASH2, FAM135A, GABRA5, PDE4C, TNS3, SLC6A12, DNA2, SH3RF1, CASZ1, ZNF787, MBOAT2, RAP1GAP2, PIGV, DDX41, PLEKHN1, EPHA8, CARS1, RAX, ATIC, MOV10, GAS6, CTNND2, CRYBG2, CFAP100, CLCC1, RORB, RTN4RL2, BTN2A2, QSER1, SRRM3, ZNF514, HES5, EBAG9, WT1, TRNT1, GNPTG, BEST2, KLF7, AEN, BCL9, GLIS2, TMEM151A, MLH1, ADD1, LEMD2, ALG9, SRSF11, SNX9, FMN1, OLFM2, BTRC, ATP6V1B1, NTNG2, THTPA, MESP1, SFI1, SPIRE2, FGD5, NELFA, LRRC66, USP54, SH2B3, KIAA1671, SRRM4, MAPT, ANKRD46, YBX3, PTGR3, DLGAP2, MICAL2, SSU72, ILKAP, PKP1, ETS2, TUBGCP2, AKAP13, CCL16, TPO, SSH1, CACNB2, PLXDC1, AARS1, EHD3, RPH3AL, COL8A2, IFNAR2, SLC9A5, ATP8A2, LRIG2, SLC1A6, LMO2, RPGRIP1, ADH1B, DIRAS1, RNF213, ATXN10, UBE2U, PRDM16, TMED2, ZNF19, PHGDH, GPR35, DBNL, TULP3, PCBD1, RIN3, SMAD3, PSME4, BICRAL, PTGES, ZNF467, SH3RF3, MYCBP, ANK1, ANKDD1A, KCNQ2, SNRPB2, MSLN, TRRAP, RNPS1, TPRA1, GSE1, SLC8A2, LMTK3, KIF26B, CACNG4, GPR161, GARIN3, VPS53, FXR2, AOAH, APOA5, ABCA2, ROBO3, NAPA, GTF2IRD1, ADRA1A, CILP2, CDHR2, RASGRF2, NAPSA, TGFB1I1, KCNK5, DRG2, VWC2L, MACF1, NPR2, PCSK2, F13A1, HNRNPR, VIPR1, TARS1, ADIRF, IQGAP1, THAP4, SSBP2, STOX2, TPH2, UCN, DAZAP1, ZNF619, VSIG8, PITRM1, NR4A2, COPZ2, MDGA1, CTHRC1, KIF5C, GPAT2, TENT4A, FSIP1, SAXO5, PSD4, MALRD1, CNOT6, GPR107, ITPR3, PTPRE, PER1, CSMD3, CBLB, CYTH3, ZC3H7A, ZBTB11, RYR1, NCAPH2, HOOK1, SLC43A1, PEA15, HKDC1, PRAP1, TOX, DRD1, STX1A, DOK7, PCDHGB5, CEP72, NPHP4, GFRA2, CP, ZNF589, INPP5F, PFN3, TMEM44, CNTNAP1, UACA, LHX2, BCKDHB, MAPK4, TOP1MT, ANKRD2, SLC25A36, PLAT, ZNF226, CIZ1, RASAL3, TRPC3, RAB11FIP3, CAMK1D, FBXL22, ITGAV, TRMT11, ARHGEF10, PARP14, PLCH2, DCDC2, TBCD, KANSL1, GNA15, PAK2, PRMT3, TLCD5, PPFIA3, DPH7, MRPL21, EPB41L2, CACTIN, RBM19, CAPN12, IGDCC4, TUB, EIPR1, KLF12, ESS2, SNRPN, SLCO2B1, IRX6, SNAP47, RHCG, DNPEP, PRDM15, CDH2, MRTFA, PCSK5, ST8SIA4, GATAD2A, KCMF1, CCDC66, CBS, MN1, ANKRD33B, ASAP2, SLC12A5, FGF19, SLC4A4, GRAMD2B, POLR2B, CCR6, FAM110B, VIPR2, GSR, TMEM131L, TMC8, KRT5, ARHGAP21, HSPBAP1, ZBTB34, NBAS, ANKRD28, ST6GALNAC3, GDI2, KRTAP17-1, FOXP1, GALNT7, IL4R, GLT6D1, ANKRD13B, DUSP22, NR1D1, NRXN3, STAT5B, MYOM2, TXNRD1, ZNF835, SRD5A2, SIGLECL1, SCNN1G, EPHX2, EVI5L, PACSIN1, STAU2, CCDC57, ALPI, KLHDC9, SLC39A14, SHOX2, COL5A1, CD22, ACTN2, APLP2, SNRNP40, HDDC3, ASL, CCDC183, TNFRSF25, LPCAT1, PDP2, LHX6, AHRR, KLHL30, PTK2B, RCN1, FBXO2, EEF1A2, HDAC10, CELF3, TPGS1, SGSH, RRBP1, ETV6, KLHDC8A, PLPPR3, AKAP3, CEMIP, USP40, SLC35F5, ADAMTS17, FRMD4B, MICAL1, ASB1, TGFBI, CACNA2D3, GFRA1, PIGY, BARX2, DRC11, NDN, TRABD, BMPER, GRAMD4, SORBS2, PLEKHH2, GPAT4, ASAP1, FOXF2, EGR4, UBR5, ALOXE3, ETV1, POC1A, ZC3H12D, CCDC167, NFIX, PARD3B, KCNQ5, EPC1, RHBDF1, GNL1, PPP6R3, FBXL4, RPS5, RBM15B, SEMA4A, DNM3, XXYLT1, PLEKHH1, CACNA1B, KLHDC7A, NSMF, TBX6, TMEM255B, KCNQ1, COL11A2, ACAA1, TRPC7, BAIAP2, RPS6KA2, LRIT3, ATG4B, TADA2B, OSMR, ZBTB43, FMNL1, SLC2A8, GABRB3, FBH1, HPS4, GPR62, PHC3, GREM2, RGS7, CRPPA, RNASE4, ITPKB, SLC35C1, RHOU, RRP1B, UPF1, MTUS2, PLA2G6, KCTD1, FLT4, ZCCHC24, ALKBH5, EDIL3, INTU, UHRF1, SLC13A3, PRSS27, INSRR, HPSE2, SLC7A5, FOSB, SNX8, ADARB2, SDCCAG8, NRXN2, TENM4, COL4A2, TSPAN14, AFDN, SLC46A1, MICAL3, DUSP7, ZGLP1, COL6A3, RCC2, SBK1, FAM168A, HS3ST3A1, SEZ6, ERC2, BSX, JAKMIP1, ARMC2, SUN2, STYXL2, CDH22, ONECUT3, CUBN, PPFIA1, CSNK1D, DTX2, MEGF6, WNT10B, CDH1, PCDH10, CCBE1, BCL11A, CCM2, ESPNL, ZBTB17, CD53, NTN1, SCN4A, PPP2R2C, SORCS1, CAMKK2, AKAIN1, PEAR1, GNA13, AP5Z1, PAQR6, PPM1J, LETM2, GLIS3, SP140, GFRA3, ABCA7, TBXAS1, ADGRA3, CTNS, MEGF11, CERKL, TRIM72, PIK3C2B, DHX58, AMOTL2, ADRA2B, ST3GAL1, USF1, IRS2, OR3A1, FTCDNL1, DUSP2, PPP1R16A, RBMXL2, DHX37, LARP1, EDAR, MRC2, EXOG, ANO9, CHRNE, MLPH, NOL10, CMIP, XPO7, ABR, FBXO34, SHISA6, ZDHHC3, SMAD5, KCNJ9, PAX5, CPNE5, BCAT1, FAM131A, CTSD, SMAD1, ORAI1, PI3, COL8A1, ATP4B, MSI2, SCARF2, CDHR1, SLC2A5, BLOC1S5, SNX16, ISCU, ACTMAP, NPEPL1, WAC, UBA2, HSBP1, EPHB4, EFHB, LRRC8A, ATP1A1, SMG6, PRP4K, CAMTA1, ZNF784, NPAS2, ARL14EP, SSC5D, HSF2BP, GTPBP3, QDPR, RXRA, THBS2, JCAD, FGFR2, PANX2, COX10, GET1, TRPM8, CAMK2B, PMP22, EBF4, TDRD9, PRKCB, TBL3, FHIT, TNFSF15, TIMM22, SVOPL, NCK1, GATA4, ADAMTS16, SLC9A3, MUC3A, ITM2B, MED12L, ZNF668, ARMC9, RAI1, SDK2, TM4SF1, ANXA3, MCUR1, GRIK3, CDC42EP4, GABBR1, RASGEF1C, F3, DNAJB13, SDCBP2, RTN4RL1, SH3TC1, PKD1L1, CAPN9, SREBF1, ADAMTS1, TBC1D14, GNAL, PLCD4, SCP2, TRIP10, SGK3, PCBP3, MTUS1, ZNF552, FXYD3, EXOC4, GRIN3A, NEURL4, RAB25, PUS3, GALNT2, SCN2A, TRAF5, CYP4F8, GSDME, CDC14B, ODF2L, SLC25A42, PLEKHG5, ARHGAP39, PRKAG2, USP34, VPS37B, TMC5, PLEKHO1, TNFAIP6, GNAT1, CACNB4, PDPK1, HHAT, MAN1C1, TMEM9, TNR, KIF1A, GASK1A, ERLIN1, CDC42BPA, ARL10, MGAT1, EZR, IRF8, KCNK3, PCDHB5, RGS12, C1QTNF5, RHOBTB2, GRB10, CLIP4, TEX2, SPRING1, DCUN1D3, LRRC27, SUMF1, CEP104, MROH5, ADAMTS14, SPSB1, CALN1, GATB, EFNA5, ACTN3, UBR4, POLR3B, NNT, TASOR, LAMC3, TBC1D22A, ARAP1, GRM8, GRIN2A, GZMM, TBXA2R, TNK2, MPL, FGD4, GRK5, PHLDB1, PRDM8, AGAP1, ANO8, NBEA, JPH3, TRPV1, FOXP4, SHANK2, BSDC1, PAXBP1, SLC11A1, PCSK1, CAMK2G, ASGR1, TMCC3, PDPN, RIMBP2, ABCG1, FBXL7, CARS2, SLC2A14, AHDC1, ADCY3, SLC9A1, DGKZ, SEMA6B, PIK3R1, TRPC1, GAP43, MRPL52, CHN2, PTH1R, RD3, GOLM1, FZD10, SLC67A2, PNPLA7, SIGLEC5, NCK2, HIP1R, NDUFS7, VPS72, TCOF1, COG4, DPP6, GRM4, MCF2L, TIPE2, KCNMA1, GALNS, STX11, ADARB1, TTI1, TRMT5, CUX1, PAX6, RP1L1, STK40, RNF220, ATP5F1D, PLAGL1, ARVCF, TRIM29, ULBP3, MTA3, INPP4B, COL6A2, CENATAC, AK5, PARD6A, KCNIP4, SLC22A8, ST6GAL1, CACNA1C, PGM1, TBC1D10C, ELOA, PIGO, MPHOSPH9, GART, DYDC2, ZNF627, CTXN2, ZDHHC1, CDH8, SCRT2, CTNNA1, COMMD3, KIAA1217, TRIL, EIF4E2, PCED1B, CTSW, CA9, ZNHIT2, RAB11FIP2, GSN, CXCL14, APC2, TMEM184A, FAM107A, GALNT10, MIER2, TRIM6, DCAF4, FAM193A, ADGRA1, OTUD6B, BTG1, FOXK1, ACACB, ZNF324, PXN, ANKUB1, FLI1, PARD6G, NFASC, TMEM39B, CHST11, CNGB3, RCSD1, ADRA2C, PRKCZ, MATR3, CCDC149, HIPK1, PLA2G5, ATP11A, COL17A1, GLE1, PC, HACL1, PNKP, EFHD1, KBTBD13, DOCK4, CELSR1, SNAI3, RASSF10, LMO1, PDE6B, TPK1, PRKACA, HS3ST3B1, SEMA6C, MIS18BP1, GBA1, GDF7, ANKRD40, CPXM1, PZP, CDH5, SLC25A46, SNTG2, CCNP, PHYHD1, KLF4, LRRC14B, BPNT1, SELENOM, ASPH, NFATC3, DGKI, CAPZA2, TENM3, HECW1, SEMA3B, CSRNP1, CAMP, MIB1, TFF3, POU2F2, SPEG, CAMK2A, TIMM17A, EPB41L4B, GPT, ADGRG1, CELF4, MAP3K5, IP6K2, ABI3BP, EBF3, MEST, NR2F2, MNT, COG2, EBF2, PDE1A, BCL2L1, LRRC42, CYB5R4, MYLK, AMPD2, RIMS3, TMEM218, CNN3, VPS8, AURKA, SLC12A4, PPARGC1B, SORCS2, DDAH1, ANAPC1, NGFR, XYLT1, GABRA6, PRR5, TPPP, ERI3, SLC67A1, EXOC6, MGLL, SRGAP1, TMEM181, DENND2B, FNBP4, ZNF469, CCNH, ZNRF3, IQCE, PRKD2, ANAPC2, VPS26B, YWHAB, SNRNP200, SMPD1, FAM107B, SORCS3, NR2F1, RAB3GAP1, APBA2, MCM10, PTPRF, SLA, BTBD3, SFMBT2, SEPTIN9, TCF7L2, ZNF648, KALRN, FBXL13, CIB4, ITIH5, NOTCH4, GPR61, ATP6V0A1, CR1L, ABCC10, ANKLE2, YTHDF1, SF3A2, SMARCA4, CCAR2, MYH10, NCAPD3, CXXC5, DST, CNPY1, SCAND3, PDGFB, TSPAN18, USH2A, MRGBP, MFHAS1, TSPEAR, MZT2B, ACSL1, PARL, HES7, PPP6R1, PRSS1, PHF20, ITPKA, MAGI2, PFAS, FZD5, CAD, MLNR, KLHDC10, TMEM51, PAH, PLEKHA8, AGRN, AMT, STK10, RRP1, PIGB, OLFM1, TP53I3, DUSP29, ANGEL1, NFIL3, DNASE1L2, MMEL1, KCNG2, FKBP10, SLC43A2, ECE1, NFATC4, ALG12, FBXO21, IGSF22, GAS7, TSPAN4, GRID1, CDH26, COPRS, SELENOO, CRYL1, ELMO1, VPS4A, SUZ12, NIN, MAD1L1, RCBTB2, HEBP2, GPR78, NEK8, CCDC134, CEP131, CHD4, ZDHHC14, AQP4, MCM3AP, RGCC, PYGB, C1QTNF7, MCM5, SHC4, CCNE2, AGA, MERTK, D2HGDH, ZNF654, DEAF1, GPD1L, CNKSR1, XAB2, ADIPOR2, SOCS2, HIF3A, ZCCHC8, CTSS, PPM1M, FGFBP1, ELAC1, GRP, FBXO46, UNCX, RFESD, FAM53B, KANK3, MLC1, KIFC2, SLC35E3, RARA, AVEN, VLDLR, CHST1, FSTL4, LOXL2, TMEM131, POLR1H, VAT1L, MBNL1, CACNG6, SSTR4, NAV2, PEG3, PDE9A, ZNF341, SLC38A10, SETD2, HEATR6, UBE2S, HAPLN4, CBX1, MINK1, SMARCE1, HDAC4, ZDHHC18, CRYBA2, TANC1, OR4N2, CCNL1, ARHGAP22, TCF20, SPC24, COL25A1, ADRA1B, ZNF428, ARHGEF4, OBSL1, CDH12, APC, MSANTD1, LMX1B, FBP2, NPPB, HES2, EPHB2, F2R, PUF60, SLC25A13, LMOD1, TMEM127, GRIA2, MIPEP, SFRP1, ATP5MJ, RREB1, LMTK2, PIGG, STK38, TRIM27, ARHGEF28, MYO10, EXPH5, ANKRD10, PRSS55, BTBD9, SLC7A11, HDLBP, JAKMIP3, TALDO1, NECAP2, FOLH1, FLNB, DUOXA2, RUFY3, AP3B1, VDAC3, CBX6, MAST3, COL9A2, IRX4, NSMCE2, RADIL, SCNN1A, CDH23, TMEM135, NCALD, SLC5A11, SPRY1, AOPEP, PSMG3, PPM1H, SEMA5B, RUNX3, CRB2, PCSK4, OTX1, ZNF276, CFAP61, DDB1, RASIP1, KCNN4, FAR1, COL27A1, GSAP, APH1B, SFT2D2, PLCZ1, KMT2A, LRCOL1, FGFR3, GPX7, ARHGEF3, PGBD5, COL26A1, SSH2, RHOH, LY6G5C, BTNL8, DNAH9, FAT3, PRXL2B, ATP5ME, FBXO9, EPS8L2, KIAA0319L, COBL, NUP214, MCTP1, ATP10B, RBFOX3, CKAP5, PHACTR2, ABLIM2, LDLRAD4, PRKCH, CACNA1H, PKD1, CREBBP, QSOX1, IL17RD, TBC1D30, NFKBIE, TFDP1, NTMT1, CAPZB, SLC22A6, TBC1D1, DCUN1D2, LRRC2, STK32C, CMTR1, TDRD5, VEGFA, PPFIBP2, AMH, TADA1, IFI6, PRR12, TMED8, INPP5A, SORL1, MTCL1, PLXDC2, PALM2AKAP2, PINX1, VOPP1, MX1, GALNTL6, GATA3, KIDINS220, CLOCK, GTPBP1, IL1R1, LIMS1, TMEM190, MMS19, NR5A1, ADAMTS2, PXDNL, AXIN1, JADE2, FHDC1, ABCD3, TRABD2B, FAM167A, HK1, IFT140, ASPSCR1, TMBIM1, DYNC2H1, RBP4, ARRB1, GPR37, EYA2, WHRN, DDX60L, HPSE, TXNDC16, WIPI2, MYH7B, MAP1B, SBNO2, PDXK, WBP4, GNA11, TIAM2, CORO2A, ITGA8, CALD1, POFUT2, TOX3, AP2A2, PLCL2, ZNF425, DPM2, SSX2IP, OSR1, TNXB, TRIO, GRIN1, KCNK4, PI16, HOXD3, SCN4B, UGT8, PBX3, ATCAY, CPLX1, SPO11, DNAAF5, MUC4, MIF, NHERF2, PRR5L, HEXB, NTF3, SLMAP, NFATC1, ELFN1, KCNAB2, HYAL4, B4GALNT1, EIF4G1, TANGO6, IGSF9B, STAG3, GRK2, PAPLN, NHERF1, LARP4B, PCSK7, KIRREL3, ATP2B2, LAMP5, ARHGEF10L, RHBDF2, TLE2, TMTC4, MYORG, ANXA4, IRF2, PNKD, OTOG, CDK10, TRAPPC9, GLI2, NAA60, POFUT3, MDFI, SIPA1, WTIP, ALOX12B, FEZF2, HPCAL1, RNF10, ERGIC1, DLG4, LRP11, MEPCE, SYDE1, FANCC, FAM78A, BEGAIN, LAPTM5, KANSL3, NCOR2, SKI, TMEM132E, COQ8A, CLIP1, AFF3, RND3, ZAR1, FBLL1, BCR, COL18A1, MCOLN3, TACC1, CCDC88B, RBFOX1, C1QL2, SLC24A1, AGPAT3, TMEM11, CACNA1I, ARHGAP27, SAAL1, TP73, VCP, TINAG, STK24, HVCN1, KNTC1, PVALB, AMZ2, RAPGEF2, MITF, SHANK3, ASIC2, GMDS, DGAT2, AKNAD1, VARS1, ITM2C, ETNK2, CACNA2D2, BRSK2, LTBP4, LMF1, ZFP36, CAPN5, ADCY2, RUBCN, CHRNA10, ERICH1, NR4A1, SLC45A4, DIPK1C, INPP4A, CROT, SENP2, NACC2, ACSF3, RASSF8, POLR1D, ZNF444, FCMR, TRIM8, SMOC2, AJUBA, CSF1, SFXN5, IAH1, ZAP70, PAQR8, SLC52A2, AKR1B1, MYOC, MGMT, SPATA13, NLRP4, NADK, KCNK9, ZMIZ1, EFNA3, CTU2, CAPN1, WIF1, TAFA1, ARHGAP12, ERG, RSRC1, PARVB, KLHL11, TLNRD1, COL22A1, BLNK, OTUD7A, NOC3L, HCN4, CTBP2, NDUFV1, EHD2, BANP, ANKRD11, ZFR2, ACOX2, CREB3, FAM185A, SAFB, APCDD1L, CHCHD3, TVP23B, PTPRN2, OTULIN, GABRR3, PRKAR1B, RCCD1, CORIN, CTDP1, MEIS1, TTLL8, CDH3, ZNF215, NLRP6, NTM, PPAN, ADTRP, MEX3B, ESYT3, C1QTNF1, AACS, SRF, HOXA3, CARD19, SOX8, FASTK, CLMP, TGIF1, WDR49, POLR2F, NLGN1, AFAP1, EGFL8, TRABD2A, PCGF3, CUX2, SNED1, GAD2, GPC1, ANO1, PTPN7, CDK2AP1, DENND1A, F12, DDR1, VAX2, KIFC3, EHMT1, TRPT1, GSG1L, CFAP221, OOEP, ZC3H18, BCL11B, CLEC20A, SMIM15, ADD2, PRRT1, OR11A1, GLS2, RHPN1, TAFA3, GNAI2, CCDC137, FCAMR, CFAP210, UBE2F, OGFOD2, SLC46A2, TRAPPC13, SPG7, AHNAK, CSMD1, SYT6, EEF2, TACR1, DRAM1, TMEM132A, BANK1, COL13A1, ATP6V0A4, TENM2, SMU1, TCP11L2, MMP20, GRM2, NES, IGF1R, CDKN2D, PLCG1, YIPF2, HOXD13, SH3GL1, CDCA4, CEP164, MFF, CMSS1, TLE6, NGEF, MARCHF10, ACTR3B, SLIT2, CELF2, ECHS1, PIEZO2, CORO1C, GFPT2, MX2, TBC1D4, SEL1L3, WBP2NL, TNS1, TSNARE1, IMMP2L, ADAP1, VWF, SH3PXD2A, FAM20C, EYA4, OCA2, PLEK, KLHL29, DMPK, NCAM1, RPL27A, CA5A, PTPN3, CNTNAP2, DENND3, MSI1, ARID1A, ALLC, CLIP2, PITPNM2, PLA2G2F, EMX1, TNIK, ROBO2, FRMD6, CTTN, CYBC1, IGF2, CXCL3, DISC1, RPTOR, WNK4, PFKL, TRAPPC5, NUPR2, EFCAB13
Column: NIHMS2076381-supplement-2.xlsx-MacA46_c1014_Bx_etoh6MDMRs_Sida-Gene_ID

Genes (210): SLC22A2, KCNJ13, SIX2, TEKTIP1, RPP30, SHPK, TMEM97, SLC47A1, PEBP4, NPNT, ZNF121, TNNI1, GALC, ATP1B2, FRMD6, BCAP29, IFT38, SFRP4, SLC46A1, ENOX1, CCDC33, SLC17A2, RRP36, SPEGNB, MSX2, LMAN1L, PCGF6, CD1C, PRLHR, PDLIM4, PDK1, UBE3D, PGM2, DPYD, WFIKKN2, ANGPTL7, ERVW-1, RBBP8NL, LSM5, COCH, HJURP, TMEM225B, SNAP23, ODF2, TFRC, PPFIBP1, CCN2, GLI1, TASL, MSX1, ZNF534, CEMIP2, THBS2, RRP7A, MPZL2, NARS2, LMOD1, CPT1B, ABCC9, C8G, CHD1L, ZNF280C, DCAKD, VMO1, NPY2R, PRXL2B, AKR7A3, KIAA0319, SLC5A1, ST6GALNAC2, EML1, KCNMB3, DCC, GPCPD1, TEX9, WNT5A, SLC35E3, CCN3, ACTG2, SPINT1, TGDS, FOXC2, EMP1, INAVA, METTL18, CENATAC, THPO, HS3ST3A1, NNAT, TRIO, CFB, NRP2, CRABP2, SPON2, SLC16A9, SBSPON, SLC13A4, TTC21B, SERPIND1, LYRM1, INHBA, GRSF1, SCEL, CPXM1, ITGBL1, RASL10A, FAN1, FAM24A, TMEM158, NUPR2, COBL, SLPI, OSR1, ITIH2, LIN7C, VWA2, ADAD2, DZIP1L, ZNF280B, RHOD, IL16, PGAM2, GSTM3, ELN, STK4, SMTNL2, ACSBG2, GLB1L2, COQ5, CERS3, ZNF185, ARSD, COL6A2, LRP5, JAK3, ACOX2, ITGB4, EFCAB5, MFAP4, DMAC2L, LMNTD1, SOHLH2, CLTRN, NKG7, VSIG1, L2HGDH, PCOLCE, ERCC6L2, SAMD9, CABP7, RARRES1, MFSD8, PSPN, TNMD, STEAP4, PRTG, DSP, IMMP2L, CLIC3, CNTLN, RPA3, MMP14, TLR9, CIP2A, DOK3, PLBD1, NPC1L1, THSD4, TUBA1C, TIPE1, CCDC13, IGFBP5, EPS8L2, ESR2, NUDT9, PCK1, GREB1, DGLUCY, DAPK2, ZNF737, FOXD1, SLC22A8, RFWD3, MS4A6A, PLA2G10, PPBP, CLEC12A, FMO3, CEBPG, MRPS22, ALDH4A1, GPC3, SLC16A12, RGR, RAB44, TSPAN11, AQP6, DMRTA2, HCRTR1, GTSE1, PRR16, APLNR, SUGCT, GPR143, FHIP1A, TXNIP, PDCD1, DHRS13, MATN1, KCNE4
Column: NIHMS2076381-supplement-3.xlsx-RNAseq_baseline_GLMresults-Gene_ID

Genes (19): ACOX2, HS3ST3A1, CENATAC, CPXM1, LMOD1, COL6A2, PRXL2B, SLC22A8, IMMP2L, LRP5, EPS8L2, SLC46A1, FRMD6, SLC35E3, THBS2, COBL, TRIO, NUPR2, OSR1
Column: NIHMS2076381-supplement-4.xlsx-Sheet1-DEGs_DMGs

Paper: PMC12044430
